Gene lists read by software from the paper's tables and supplementary files (Rummagene). Names were converted to human gene symbols, whatever the organism studied; row order is not kept.

Genes (15): NPC1, IDUA, GBA1, FUCA1, CTNS, GUSB, PPT1, IDS, ARSA, GAA, SMPD1, GNPTAB, GALC, GLA, NAGLU
Column: scrt125.nxml--Gene_defective_protein

Paper: PMC3580472
